Source: Rummagene, which extracts columns of genes from supplementary tables. Genes are given as human symbols even where the study used another organism, and not in the table's order.

Genes (16): ABCB4 CBR1 CHST2 CROT CYP1B1 CYP2B6 CYP2D6 CYP3A4 FMO1 GSTA2 GSTZ1 HLA-A HNF1A IGFBP7 MACROD2 NR1I2
Column: 41397_2022_265_MOESM3_ESM.docx-0-Gene
Caption: was associated with a decreased risk of poor pain control in the pooled sample (rs760**2**)  Supplemental Table 2. Common variants associated with opioid response at a p-value < 0.001

Paper: PMC8975736
